Source: Rummagene, which extracts columns of genes from supplementary tables. Genes are given as human symbols even where the study used another organism, and not in the table's order.

Genes (6): AGT, MAG, PPIG, SEMA6A, TCFL5, TIMP1
Column: ECE3-12-e8911.nxml--Unnamed_0
Caption: FST values between the 1**2**  FST pairwise values between the twelve meadows in the eastern Mediterranean SeaIMEFANVRANKAVIAAGTCHAEPAWPAMAGCYP

Paper: PMC9131598
